Paper: PMC11040938
Source: Rummagene, which extracts columns of genes from supplementary tables. Genes are given as human symbols even where the study used another organism, and not in the table's order.

Column: 12906_2024_4448_MOESM1_ESM.docx-0-Gene
Genes (6): GAPDH ICAM1 IL17A IL1B IL6 MMP9
